Gene lists read by software from the paper's tables and supplementary files (Rummagene). Names were converted to human gene symbols, whatever the organism studied; row order is not kept.

Genes (9): F7 C3 SLC10A4 F8 SLC25A5 C4A F3 CD4 CD1A
Column: sensors-18-01372.nxml--Ref1; sensors-18-01372.nxml--Ref2
Caption: (American Clinical Neurophysiology Society) TCP (Temporal Central Parasagittal) montage [35], as shown in the **Table 1**  Standard definitions of the ACNS TCP montages. Columns “Ref1” and “Ref2” give the channel IDs, and the probing locations of these channels may be found in the [36]F7T3T5O1F8T4T6O2C3CZC4A2F3P3F4P4

Paper: PMC5982573
